Paper: PMC6070517
Source: Rummagene, which extracts columns of genes from supplementary tables. Genes are given as human symbols even where the study used another organism, and not in the table's order.

Column: 41419_2018_890_MOESM1_ESM.docx-2-Antibodies
Caption: We next examined the expression levels of two essential autophagy protein markers, microtubule-associated protein **1**  Supplementary Tables
Genes (8): STARD4, NPC2, CYP7A1, SCP2, AKT1, MAP1LC3B, LAMP1, GAPDH
